Paper: PMC6627929
Gene lists read by software from the paper's tables and supplementary files (Rummagene). Names were converted to human gene symbols, whatever the organism studied; row order is not kept.

Column: genes-10-00409.nxml--Dog_Best_Hit_Name
Caption: were matches for dog MSY gene queries (Table 3) also contained predicted genes [27] (**Table 4**)  Dog orthologs of red fox predicted genes. The best-hit canine protein sequence was selected using protein BLAST (blastp) against NCBI protein database. When the best-hit gene is not located on the dog Y-chromosome, its chromosomal position is also indicated. The overlap column describes whether the position of the predicted gene in the red fox genome overlaps the position assigned using the dog version of the gene as a query against the fox genomeUTYRPS20 (chr20)DDX3YUSP9YKDM5DHSFYZFYEIF2S3 (chrX)WWC3 (chrX)SRYUBE1Y
Genes (6): DDX3Y, KDM5D, SRY, USP9Y, UTY, ZFY
